Paper: PMC8906903
Source: Rummagene, which extracts columns of genes from supplementary tables. Genes are given as human symbols even where the study used another organism, and not in the table's order.

Column: Table3.doc-0-Immunoregulators
Caption: Click here for additional data file
Genes (9): ADORA2A, BTLA, CD27, CSF1R, HLA-DOA, HLA-DPB1, HLA-DQA1, TNFRSF13B, TNFRSF17

Column: Table3.doc-0-Immunoregulators_1
Caption: Click here for additional data file
Genes (9): ADORA2A, CD28, CSF1R, CXCL12, CXCR4, HLA-DOA, HLA-DPA1, HLA-DPB1, KDR

Column: fgene-13-833013.nxml--Gene_markers
Caption: degree of correlation is basically the same as the results we obtained in TIMER **Table 3**  Correlation analysis between GNG7 and relate genes and markers of immune infiltration cells in GEPIANormalPCD3ECD19CD79ACD115(CSF1R)CCL2CD68CD163VSIG4MS4A4ACD11b (ITGAM)CCR7HLA−DPB1HLA−DPA1BDCA−1(CD1C)BDCA−4(NRP1)CD11c (ITGAX)T−bet (TBX21)GATA3BCL6STAT3FOXP3CCR8STAT5BTGFβ(TGFB1)
Genes (16): BCL6, CCL2, CCR7, CCR8, CD163, CD19, CD3E, CD68, CD79A, FOXP3, GATA3, MS4A4A, OCA2, STAT3, STAT5B, VSIG4
